Paper: PMC5149031
Gene lists read by software from the paper's tables and supplementary files (Rummagene). Names were converted to human gene symbols, whatever the organism studied; row order is not kept.

Column: ijpr-15-441.nxml--Unnamed_6
Caption: Composition of laccase-loaded, CTAB/1-butanol microemulsion systems at the Rsm of 1:2 (selected from phase diagrams) and the corresponding results of the enzyme activity measurements (n = 3; SD < 0.05S16S17S18S19S20S21S22S23S24S25S26S27S28S29S30
Genes (14): FAU, RPS16, RPS17, RPS18, RPS19, RPS20, RPS21, RPS23, RPS24, RPS25, RPS26, RPS27, RPS28, RPS29
